Paper: PMC9996274
Gene lists read by software from the paper's tables and supplementary files (Rummagene). Names were converted to human gene symbols, whatever the organism studied; row order is not kept.

Column: ab-22-0277.nxml--Primers
Caption: and genetic analysis. General information on the 20 FGF family members is summarized in **Table 2**  Summary information of the chicken FGF genesProteinFGF1FGF2FGF3FGF4FGF5FGF6FGF7FGF8FGF9FGF10FGF11FGF12FGF13FGF14FGF16FGF18FGF19FGF20FGF22FGF23
Genes (21): FGF3 FGF19 FGF22 FGF10 FGF18 FGF1 FGF20 FGF12 FGF4 FGF9 FGF8 FGF13 FGF5 FGF16 FGF7 FGF14 FGF11 FGF6 FGF2 GAPDH FGF23
